Paper: PMC13574831
Gene lists read by software from the paper's tables and supplementary files (Rummagene). Names were converted to human gene symbols, whatever the organism studied; row order is not kept.

Column: 41420_2026_3312_MOESM18_ESM.xlsx-Figure_2_h520-Unnamed_2
Genes (5): CDK1, RB1, CDKN1A, NQO1, BAX
